Paper: PMC12415050
Gene lists read by software from the paper's tables and supplementary files (Rummagene). Names were converted to human gene symbols, whatever the organism studied; row order is not kept.

Column: fpsyt-16-1607551.nxml-Table_2-Model
Genes (5): C2, C4A, C5, C3, C6
